Paper: PMC4344548
Gene lists read by software from the paper's tables and supplementary files (Rummagene). Names were converted to human gene symbols, whatever the organism studied; row order is not kept.

Column: mjt037.nxml--Protein
Caption: for a number of additional neurological conditions, including AD, autism, and schizophrenia (see Table **3**)  Genes linked to Wnt signaling and other neurological diseasesWNT2FZD3FZD9LRP6DISC1GSK3β (I)GSK3β (II)
Genes (5): DISC1, FZD3, FZD9, LRP6, WNT2
